Paper: PMC8616955
Gene lists read by software from the paper's tables and supplementary files (Rummagene). Names were converted to human gene symbols, whatever the organism studied; row order is not kept.

Column: 41467_2021_27139_MOESM5_ESM.xlsx-Figure_4-Unnamed_0; 41467_2021_27139_MOESM5_ESM.xlsx-Figure_4-Unnamed_3; 41467_2021_27139_MOESM5_ESM.xlsx-Figure_4-Unnamed_8; 41467_2021_27139_MOESM5_ESM.xlsx-Figure_4-Unnamed_12
Genes (6): F2 F8 F5 F10 F9 F3

Column: 41467_2021_27139_MOESM5_ESM.xlsx-Figure_6-Production_of_enduracidin_1a_1b_and_engineered_variants_a_b_in_mg_L
Genes (7): F2 F5 F9 F10 F12 F3 F8
